Paper: PMC7848170
Gene lists read by software from the paper's tables and supplementary files (Rummagene). Names were converted to human gene symbols, whatever the organism studied; row order is not kept.

Column: fgene-11-632901.nxml--Genes
Caption: are associated with breast cancer survival. These genes and their references are listed in **Table 5**  Genes previously associated with breast cancerHCN4RGPD3EFCAB13NFATC1VAC14PRB2HIPK1IRF2HMGB2FRMPD1RPS27PTPRR
Genes (12): HMGB2, FRMPD1, NFATC1, VAC14, HIPK1, PTPRR, IRF2, PRB2, RPS27, EFCAB13, RGPD3, HCN4
